Paper: PMC8471351
Gene lists read by software from the paper's tables and supplementary files (Rummagene). Names were converted to human gene symbols, whatever the organism studied; row order is not kept.

Column: molecules-26-05674.nxml--Gene
Caption: a reference gene. The oligonucleotide primers that were used for qPCR are shown in **Table 5**  Oligonucleotide primers used in this study (sp. Gallus gallus)BHMTCBSCSEGAPDHMSMTHFR
Genes (5): BHMT MTHFR MTR GAPDH CBS
